Paper: PMC3508314
Source: Rummagene, which extracts columns of genes from supplementary tables. Genes are given as human symbols even where the study used another organism, and not in the table's order.

Column: v1.xml-Table_4-Unnamed_1; v1.xml-Table_5-gene_symbol
Genes (5): CRHBP, FREM1, FST, RIOK2, VLDLR
